Paper: PMC11665202
Source: Rummagene, which extracts columns of genes from supplementary tables. Genes are given as human symbols even where the study used another organism, and not in the table's order.

Column: 40001_2024_2163_MOESM2_ESM.xlsx-Ferroptosis-related_genes-RPL8
Genes (892): CNBP, CCT6A, ACOT1, DHX9, PIR, NAP1L4, NR5A2, ITGA6, CCT4, ABRAXAS2, CCT3, AKR1C3, WDR76, STMN1, TRIB2, ARCN1, GCN1, EP300, RICTOR, YWHAE, SRC, PEBP1, ANP32B, MAPKAP1, ENO1, MYH10, KRT19, LCN2, KDM5C, LASP1, SRSF8, RPS10, GLRX5, NDUFAB1, DDIT3, PLIN4, ASXL1, OSBPL9, GNB1, PRKCA, SF3B2, ALDH3A2, MAP1LC3A, ACSL5, PIEZO1, ALOX12, SLC25A5, GSTP1, CSRP2, IFNA16, GABPB1, HNRNPA3, EWSR1, CASP8, SREBF2, HADHB, MUC20, MAPK9, FOXO4, AR, FOXC1, RBBP4, KRT6B, SIRT6, EFEMP1, AMBP, HMGCR, GPX4, IL33, KIAA1614, ATG13, PARK7, PANX1, ACO1, SETDB1, PGD, CAMKK2, MAT2A, POR, DNAJB6, DUOX1, ULK2, MAPK3, STOML2, ACSL6, YY2, RPL24, AHCY, SLC40A1, GGT1, SMAD7, RPL13A, HCAR1, HSPA9, RPL34, SNU13, AKR1C1, COX4I2, GRN, CKB, BAP1, RPSA, FASN, TRIM28, DPEP1, UBR2, XRCC6, SIRT1, CLTRN, DAZAP1, USP7, RPL30, BID, SPARC, DCAF7, C4B, NFS1, ALOX12B, LGALS3, SNRPD1, ZFP69B, FBLN1, PARP9, CBX3, TSC22D3, HAMP, NNMT, TPD52L2, FTMT, SNRPC, ALDH1L1, HUWE1, CTSZ, RACK1, DECR1, CPS1, FSCN1, SNX4, PRNP, ABCC5, NAP1L5, ENPP2, TFRC, DLST, POLR2E, RBM10, NOTCH2, SLC25A28, COPA, PCBP3, INTS2, RBMS1, MIB2, MTF1, ACSF2, BNIP3, COPB1, SLC2A3, AMN, IL1B, IFNA21, EMP1, TTBK2, CHAC1, ABCB6, ATP6V1E1, PKM, ATG4D, SFN, TXNL1, ALB, PML, GDPD5, FANCC, SNRPD2, KSR2, GNB3, ID1, PDIA3, RPA1, MT3, CIRBP, SAT2, RTL1, PARP11, IFNA4, SP1, IREB2, SLC2A14, VAPA, GSTM1, RBX1, UBE2O, MAPK1, TFR2, PKN2, IFNA2, PARP2, CEBPG, PCBP2, SLC38A1, GUCY1A1, ERH, NOX4, EMC2, GFRA1, AEBP2, MYO9B, IFNA6, CCL5, KIF20A, WTAP, SIRT3, SHH, LPIN3, ALKBH5, HSP90B1, RPL26, MARCHF5, PEX6, NGLY1, VDAC1, TNFAIP3, COPG2, SLC2A1, BSG, FANCD2, FLT3, SQLE, CDKN1A, ZFP36, TCN1, CAT, KMT2D, SLC25A31, RPS2, LURAP1L, GPAT4, RPS3, MYH9, SLC2A6, MIOX, MT1G, KDM5A, TNPO1, PYM1, YBX1, RPLP0, PRC1, PEDS1, SCGB1D2, ADAM23, EIF4A1, HIF1A, RGS4, BLM, CISD3, ANKHD1, KLHL24, WIPI1, PARP1, CP, RPLP2, FXR1, ALDH1L2, GSK3B, ATP5F1A, TIMP1, LANCL2, ATP5MC3, ASXL2, ARF6, C1QBP, OXSR1, SLC7A5, HBA1, SNAI2, TF, MSRB3, PARP12, LYRM1, UCHL1, YWHAG, RCN2, HRAS, KHDRBS1, KRAS, RUFY1, TEX264, PROK2, CBR1, SLC3A2, SPRR1A, CDCA3, DKK1, IFNA5, IDO1, PANX2, OTUD6A, ANXA5, PGK1, BRD4, PCK2, FTL, YWHAZ, G0S2, BCAT2, TBK1, ACSL1, MTDH, RETREG1, TP63, MDM4, H2AX, ANO6, CYP4F8, LRRFIP1, MYC, KPNA2, PCDHB14, IGF2BP2, TAFAZZIN, PLIN2, TMED8, IRF6, FABP4, RUNX1T1, NRAS, HERPUD1, NEDD4L, ESR1, H1-5, SPHK1, TRIM46, PDGFRB, KPNB1, CBX5, TXNIP, FOXK1, KRT16, APTX, PRMT7, MIB1, PRKAA2, MTOR, PGRMC1, PHF21A, IL6, ERBB2, MAP3K11, NET1, AGPAT3, GLS2, GOT1, MAP3K14, CHMP5, EIF2AK4, JUN, STOM, PRR5, GPD2, STAT3, AURKA, RPS4X, RB1CC1, PRDX6, RPS23, IFNG, PPARA, PSAT1, TUBA1A, MYL6B, SLC7A11, CDH1, MYL12A, GAA, DECR2, DNAJC9, YY1, EGLN2, BMAL1, ALDOA, SRXN1, SELENOS, AKR1C2, HMOX1, BRAF, DCAF8, TUBA4B, SNRPF, CEP290, MLLT1, SOX2, SREBF1, BRDT, CCDC124, SESN2, YTHDC2, TGFB1, STYK1, GOLGA4, RELA, LIG3, ATG5, ABCC1, FURIN, LONP1, HMGB1, TMBIM4, RPS7, BRD7, PEX10, ADCY10, FOXK2, NF2, USP11, ALOX15, SLC2A12, ATF4, FNDC5, MIF, IDH1, LCE2C, SCD, XRCC5, ERCC6, TTPA, GALNT14, USP44, RPL10, H1-3, NEDD4, ANXA4, TEAD1, CCT5, SLC1A4, LAMP2, ATF6, COPE, DUSP26, NQO1, BACH1, BECN1, DDB1, EGR1, WWTR1, PARP3, IFNA10, TLR4, MAPK8, SLC39A14, EIF2S1, PDK4, CUL4B, PROM2, GPX2, RAPGEF1, SNX5, DNAJA2, SLC1A5, ITGB8, TERT, TFAP2C, DUT, PTGS2, LPCAT3, DHODH, PFN2, MAFG, EFTUD2, GSTZ1, PHKG2, ABCA4, HSPB1, SLIRP, KDM4A, NT5DC2, POM121L12, HELLS, HIC1, TOR2A, RPL38, QSOX1, SPI1, ELOC, HILPDA, CAD, NDUFS7, AKT1S1, ACVR1B, SLC16A1, CAV1, CYGB, H2AC21, PTPN6, COPZ1, RNF113A, TUBB4A, EGFR, BEX1, ANXA1, SMPD1, RRM2, ITIH3, BRD3, VDAC2, DRD5, SNRPA, ANP32A, ALG3, EPAS1, HCFC2, PPP1R13L, CYB5R1, CDK14, PEX12, SLC2A8, ASNS, VDR, CPEB1, GCH1, IFNA1, G3BP1, TGFBR1, COQ2, MFN2, PRDX2, ISCU, GCLC, CTSB, FGF21, KRT14, CAPG, IFNA8, LPIN2, CUL4A, CGAS, FAM120A, PEX3, ATG7, FADS2, MAP1LC3C, PDIA6, MAGED2, COPG1, VIM, TXN, ATF3, RPL7, HP, SNAP29, PPARD, CISD1, ABHD12, SNRPA1, SMC3, USP35, NFE2L1, MGST1, AIFM2, TGFB2, ACTB, IFNA13, CXCL2, LTF, NKAP, OTUD1, HDDC3, SLC39A8, NOX3, SF3B1, C19orf12, PDIA4, NACA, ALYREF, YY1AP1, RPS6, ASAH2, ZNF419, EGLN1, CDC25A, CREB1, NDRG1, STUB1, RUVBL1, SLC39A7, CIAO2A, UBC, MMD, CCT8, MICU1, ATM, SRSF9, GABARAPL2, ELAVL1, WIPI2, JDP2, AQP5, MCU, LRPPRC, MYB, H1-10, GRIA3, CHMP6, ATF2, AIFM1, SQSTM1, PRKCSH, ATG3, JAM3, TFAP2A, FZD7, STING1, ACSL3, STK11, TRIM26, TMSB4Y, CREB3, RUVBL2, SENP1, MPC1, PARP16, BRD2, CBS, H2AC1, PRKCB, NOS2, GPI, NR1H4, ZEB1, NAP1L1, CREB5, MUC1, PARP4, TFAM, PARP15, COMMD10, DIAPH3, YWHAB, RPL5, BRPF1, PPARG, RBBP7, ENO2, CISD2, KLF2, H1-1, FDFT1, MDH2, KBTBD3, KRT18, STEAP3, ACSL4, FTH1, RPS13, LDHB, EEF2, ACTBL2, EIF4H, PARP8, ECH1, PCNA, CD82, P4HB, CDO1, IFNA7, RPS15, TIMM9, MAPK14, KLHDC3, BANF1, PLA2G6, SNCA, TNF, NR4A1, PARP6, SMG9, HTR1D, FOXO1, ETV4, SKP2, RPL15, SIRT2, YAP1, LGMN, PCMT1, RPS27A, EZH2, PSMD8, DNAJA1, H1-4, VCP, CPSF4, ZSCAN25, FBXW7, FBN2, YTHDF3, ALAS2, CIAO1, NFE2L2, KLHDC2, PARP10, TPM3, MLST8, XBP1, ID3, TXNRD1, ABCB10, YTHDF2, NFKB1, SETD1B, HAVCR1, CCDC6, EEF1A1, MS4A15, YME1L1, UBA1, PSME1, KDM3B, FADS1, RB1, RPTOR, MEF2C, CDKN2A, MAP4, PSEN1, ENO3, PACC1, PDCD1, UBE2D3, GJA1, LPIN1, MTCH1, VDAC3, VAPB, ADIPOR1, MMP13, PLXNA4, C8orf76, HSPA8, HSPA5, HSF1, KAT5, RPS3A, SLC11A2, RUFY3, IDH2, ARRDC3, JUP, PCBP1, HLF, TUBE1, PRKAA1, ACTC1, GPT2, MYCN, NOX5, PHB1, DRD4, CHMP1A, TYRO3, H1-2, NR1D2, SUV39H1, NGB, FKBP3, HNRNPL, CTH, NR1D1, CD44, CNTNAP4, AGPS, FAR1, TSC1, NCOA4, FAT1, ATP5F1B, OTUB1, IFNA17, ATG16L1, RPS12, POLR2B, AQP8, HADHA, SIAH2, DDR2, NCOA3, DUOX2, GABARAPL1, MUC16, DDIT4, TP53, RPS6KB2, PTPN18, SELENOI, RPA2, ADIPOQ, CHP1, ANGPTL7, FGFR4, ALOX5, SOCS1, TPM1, ACADSB, LIFR, COPB2, KEAP1, DPYSL2, FHL2, MAP3K5, TIGAR, ADA2, HNRNPA1, PRPF8, CYBB, VEGFA, HSD17B11, GNAS, CHEK2, FOXI2, ULK1, G6PD, GDF15, KDM6B, SCP2, MDM2, PIK3CA, AHCYL1, DLD, HCFC1, CARS1, ELOVL5, ALOXE3, CA9, TRIB3, NUPR1, SMARCA4, TPM4, ATP6V1G2, NOX1, FH, PDSS2, WBP11, TRPV4, OGT, PARP14, TRIM21, GCLM, RPL36A, HMGN1, GPX3, VLDLR, FXN, NCF2, RIPK1, PTEN, PAQR3, TBC1D5, ALOX15B, NOLC1, PRDX1, HAT1, SEMA5A, DUSP1, MAP1LC3B, CFTR, ANXA2, DPP4, ADAMTS13, NPM1, CFL1, RHOT1, IFNA14, HTT, TMSB4X, FOXI3, RPL7A, HNF4A, LDHA, SSBP1, CS, HNRNPD, SAT1, PTBP1, RARRES2, METTL14, GSS, PEX2, AQP3, CLTB, PSMA1, HNRNPM
